Gene lists read by software from the paper's tables and supplementary files (Rummagene). Names were converted to human gene symbols, whatever the organism studied; row order is not kept.

Genes (7): COPS4, CSN2, COPS5, CSN3, COPS8, COPS6, COPS7A
Column: pone.0043980.pdf-0-Unnamed_6

Genes (6): PSMD9, PSMD12, PSMD6, PSMD7, PSMD13, PSMD11
Column: pone.0043980.pdf-0-Unnamed_8

Paper: PMC3431379
